Paper: PMC12312363
Gene lists read by software from the paper's tables and supplementary files (Rummagene). Names were converted to human gene symbols, whatever the organism studied; row order is not kept.

Column: 12969_2025_Article_1133.nxml-Table_2-Gene
Genes (15): STAT1, PTEN, PLCG2, SLC29A3, LPIN2, IL17RA, ISG15, ZNFX1, PIK3CG, WDR1, GJB2, OTULIN, SOCS1, NLRC4, RIPK1
